Paper: PMC11046969 (part 1 of 2)
Gene lists read by software from the paper's tables and supplementary files (Rummagene). Names were converted to human gene symbols, whatever the organism studied; row order is not kept.

Column: 12964_2024_1587_MOESM9_ESM.xlsx-Sheet0-Upstream_Regulator
Genes (1242): AADAC, AAMDC, ABCA4, ABCB10, ABCB4, ABCD1, ABCD2, ACAT2, ACE2, ACOX1, ACSL1, ACSL5, ACSS1, ACTA2, ACVR1B, ACVR1C, ADAM10, ADAM32, ADAMTS12, ADAMTS18, ADAMTSL2, ADAR, ADCY1, ADCYAP1R1, ADGRA3, ADIPOQ, ADIPOR2, ADM, ADORA2A, AEBP1, AFM, AGMAT, AGPAT3, AGT, AHR, AHSG, AIFM1, AIM2, AIP, AKAP12, AKT1, AKT2, ALDH2, ALG10, ALG5, ALG6, ALG8, ALK, ALOX15, ALOX5, ALYREF, AMBP, AMBRA1, AMPH, ANGPT2, ANGPTL4, ANKRD17, ANKS6, ANO1, ANPEP, ANXA1, APBA1, APC2, APEX1, APLN, APOE, APOL1, APP, AQP4, AR, AREL1, ARG1, ARHGDIA, ARHGEF12, ARID1A, ARIH2, ARL13B, ARL3, ARNT, ASCL5, ASIP, ASTN2, ASXL1, ASXL2, ATF1, ATF3, ATF4, ATG5, ATG7, ATIC, ATM, ATN1, ATP5IF1, ATP8A2, AVP, AZGP1, AZU1, B3GALT1, B3GALT2, BAG3, BAG6, BAMBI, BARX2, BCL6, BDNF, BGLAP, BGN, BHLHE40, BMAL1, BMI1, BMP10, BMP15, BMP2, BMP4, BMP6, BMP7, BMPR1A, BMPR1B, BNIP3L, BRAF, BRAP, BRCA1, BRD2, BRD4, BRD7, BRINP1, BSCL2, BTG2, BTNL2, C3, C5, C5AR1, C8orf76, CACNA1C, CALCA, CAMKK2, CAPN6, CARD14, CARD16, CARD18, CARD8, CASP1, CASP4, CASR, CASZ1, CAV1, CAVIN1, CBR1, CCK, CCL19, CCL2, CCL20, CCL24, CCL3L3, CCN5, CCND1, CCR2, CD163, CD300LF, CD38, CD44, CD5L, CD69, CD8B, CDH1, CDH2, CDH3, CDK19, CDK5, CDK5R1, CDK6, CDKN1A, CDKN1B, CDKN2A, CDKN2B, CDX1, CDX2, CEBPA, CEBPB, CELA3B, CETP, CFHR3, CFTR, CGA, CH25H, CHADL, CHGA, CHI3L1, CHIC2, CHIT1, CHKB, CHL1, CHRM1, CIDEB, CIDEC, CIP2A, CISH, CKS2, CLC, CLDN3, CLEC11A, CLEC1B, CLEC4A, CLEC4E, CLEC4G, CLIC1, CLIC4, CLOCK, CLPP, CMPK2, CMTM8, CNTF, CNTNAP2, COL5A1, COL6A1, COLEC12, COP1, COPS5, COX4I1, COX7A2, CPT1B, CPTP, CR1L, CRABP1, CREB1, CREBBP, CREM, CRH, CRKL, CRP, CRTAP, CSF1, CSF2, CSF3, CSNK2A2, CSNK2B, CSRP3, CST5, CTBP2, CTCF, CTNNB1, CTSG, CTSV, CUBN, CXCL12, CXCL14, CXCL3, CXCL5, CXCL8, CXCR3, CYB561A3, CYBC1, CYFIP1, CYGB, CYP19A1, CYP1B1, CYP27A1, DAB2IP, DAGLA, DCN, DCTN4, DDIT4, DDOST, DDX17, DDX5, DEPTOR, DES, DGAT1, DGCR8, DIO2, DIO3, DIPK1C, DKK1, DLAT, DLC1, DLG4, DLL4, DMD, DMRT1, DNAJA4, DNAJB6, DNMT1, DNMT3B, DPP4, DPP9, DPPA5, DSCAM, DSCAML1, DUSP1, DVL3, DYNLRB1, E2F1, E2F3, E2F6, EBF1, ECE1, ECM1, EDN1, EEF1A1, EFEMP1, EFNA1, EFNA2, EFNA3, EFNA4, EFNA5, EFNB1, EFNB3, EGF, EGFR, EGR1, EGR2, EHF, EHHADH, EHMT1, EIF2AK1, EIF2AK4, EIF2S1, ELAVL1, ELF4, ELN, ELOVL2, EN1, ENG, ENO1, ENTPD1, EP300, EPAS1, EPHB4, ERBB2, ERBB3, ERBB4, EREG, ERF, ERG, ERN1, ERRFI1, ESR1, ESR2, ESRRA, ESRRG, ETS1, ETV4, ETV5, EWSR1, EXOC5, EXOC8, EYA4, EZH2, EZR, F11R, F12, F2, F2R, F2RL1, FABP3, FABP4, FAS, FASLG, FASN, FASTKD4, FAT1, FBF1, FBXO3, FBXW11, FCGR2A, FCHSD2, FDCSP, FDPS, FEM1A, FFAR3, FGF1, FGF18, FGF19, FGF2, FGF21, FGF23, FGFR1, FGFR2, FHL2, FILIP1, FITM2, FKBP10, FLCN, FLI1, FNDC3B, FOS, FOXA1, FOXA2, FOXC2, FOXF2, FOXL2, FOXM1, FOXO1, FOXO3, FOXO4, FOXP3, FRS2, FSCN1, FSHR, FST, FSTL1, FTO, FXYD5, FYN, FZD4, FZD7, FZD9, G6PC1, GAB2, GALNT3, GALNT6, GAST, GATA1, GATA2, GATA4, GATA6, GBP5, GBX2, GCG, GCH1, GDF10, GDF15, GDF9, GDNF, GFUS, GH1, GHR, GIP, GLI1, GLI2, GLIPR2, GNA14, GNA15, GNAQ, GNAS, GNB1, GNB2, GNRH1, GPBAR1, GPER1, GPR15LG, GPR174, GPR176, GPR37, GPR39, GPR87, GPRC6A, GPS2, GPSM3, GPX1, GPX8, GRB2, GRHL2, GRIN1, GRIN2A, GRIN3A, GRN, GSDMB, GSDMD, GSE1, GSR, GTF2IRD1, H2AX, H3C14, HADH, HAPLN1, HDAC1, HDAC3, HDAC5, HDAC6, HDGF, HELLS, HGF, HIBCH, HIC1, HIF1A, HIVEP3, HK1, HK2, HMG20A, HMGA1, HMGA2, HMGB2, HMGN1, HMGN2, HMOX1, HNF1A, HNF1B, HNF4A, HNF4G, HNRNPAB, HNRNPK, HNRNPU, HOXA10, HOXA7, HOXB13, HR, HRAS, HRH3, HSD11B1, HSD17B4, HSF1, HSP90B1, HSPA5, HSPA9, HSPB1, HSPB7, HSPB8, HTR1A, HTT, ICAM1, ID2, IFI16, IFIT1, IFNA2, IFNG, IFNGR1, IGF1, IGF1R, IGF2BP2, IGFBP2, IGFBP3, IHH, IKBKB, IKBKE, IKBKG, IKZF1, IL10RA, IL11, IL11RA, IL12B, IL13, IL15, IL17A, IL17RD, IL18, IL1A, IL1B, IL1R1, IL2, IL22, IL23A, IL2RG, IL3, IL33, IL36A, IL4, IL4R, IL5, IL6, IL6R, IL6ST, ILKAP, IMMT, ING2, INHA, INHBA, INHBB, INS, INSIG1, INSL5, INSR, IQGAP1, IQSEC1, IRAK1, IRAK3, IREB2, IRF2, IRF2BP2, IRF6, IRF8, IRS1, IRX5, ISLR, ITCH, ITGA9, ITGAM, ITGAV, ITGB1, ITGB6, ITGB8, ITIH1, ITIH2, ITIH5, JAG1, JMY, JUN, JUNB, KCNA1, KCNE3, KCNIP3, KCNJ10, KDM1A, KDM3A, KDM5A, KDM5B, KDM8, KIF4A, KIT, KITLG, KLF15, KLF2, KLF4, KLF5, KLF6, KLKB1, KMT2A, KNG1, KRAS, KRT14, KRT17, KRT18, KRT8, KRT80, L1CAM, L2HGDH, LACTB, LAMA3, LAMA4, LASP1, LATS1, LATS2, LBH, LBP, LCAT, LCN2, LCOR, LCTL, LDHB, LDLR, LECT2, LEF1, LEP, LEPR, LGALS1, LGR4, LHCGR, LHX1, LIF, LIMA1, LIPE, LIPG, LMNB1, LMTK3, LOXL2, LOXL3, LPA, LPIN1, LPIN2, LPL, LRP1, LRP6, LRP8, LRPAP1, LRRFIP2, LTBP1, MACROH2A1, MAEL, MAFA, MAFB, MAGI1, MAGT1, MALT1, MANF, MAOA, MAP2K1, MAP3K14, MAP3K20, MAP3K8, MAP4K4, MAPK1, MAPKAPK2, MAPT, MARCHF2, MARCKS, MBD1, MBD2, MC1R, MCU, MDC1, MDK, MECP2, MED1, MED28, MEDAG, MEN1, MERTK, MET, METRNL, METTL3, METTL5, MFAP4, MFN1, MFSD2A, MGAT3, MGAT4C, MGLL, MIF, MITF, MMP7, MMP8, MMUT, MOGS, MPC1, MRGPRX3, MRTFA, MRTFB, MST1R, MSTN, MTDH, MTOR, MYB, MYBL2, MYC, MYCN, MYD88, MYL11, MYO6, MYOC, MYOD1, MZF1, NAMPT, NCAM1, NCOA1, NCOA2, NCOR1, NCOR2, NCSTN, NDUFS4, NEDD9, NEK6, NEUROG1, NFAT5, NFATC2, NFE2L2, NFIX, NFKB1, NFKBIA, NFYB, NGF, NGFR, NIPBL, NKX2-1, NKX2-3, NLRP1, NLRP10, NLRP2, NLRP3, NLRP7, NME1, NNMT, NOTCH1, NOTCH2, NOX4, NPC1, NPM1, NPPB, NPR1, NPY, NR0B1, NR0B2, NR1H2, NR1H3, NR1H4, NR2E3, NR2F1, NR2F2, NR3C1, NR3C2, NR4A1, NR4A3, NR5A2, NRAS, NRG1, NRG4, NRIP1, NRN1, NRP1, NRXN1, NSD3, NSUN6, NTF3, NTRK1, NUP62, NUPR1, OCRL, OGA, OGDH, OGG1, OGT, OPTN, OR51E2, OSBPL8, OSM, OTUB1, OTUD7B, OTX2, P2RX4, P2RX7, P2RY2, PAK2, PALMD, PARP1, PARPBP, PAX1, PAX3, PAX5, PAX7, PBRM1, PCBP1, PCDHB14, PCK1, PCLAF, PCYT1A, PDCD10, PDCD5, PDE3A, PDE5A, PDLIM2, PDPK1, PDX1, PEAR1, PELI3, PELP1, PF4, PGR, PHACTR1, PHF14, PHOSPHO1, PIAS4, PIK3CA, PIK3R1, PIM1, PINK1, PITX2, PIWIL4, PKM, PLA2G10, PLA2G2E, PLA2G4A, PLAT, PLAU, PLCG2, PLEK2, PLIN2, PLIN5, PLK1, PLOD1, PLXDC2, PML, PMP22, PNPLA2, POGLUT3, POLB, POLDIP2, POPDC2, POU5F1, PPARA, PPARD, PPARG, PPARGC1A, PPIF, PPP1R26, PPP2CA, PPP3CA, PPRC1, PRCC, PRDM1, PRDM16, PRDX2, PRF1, PRIMA1, PRKAA1, PRKAA2, PRKAG3, PRKAR1A, PRKCA, PRKCD, PRKCE, PRKCI, PRKCZ, PRKD1, PRKG1, PRKN, PRLR, PRMT1, PRMT5, PROC, PSMA7, PSMB11, PSME3, PSTPIP2, PTAFR, PTEN, PTGER2, PTGER3, PTGER4, PTGES, PTGS2, PTHLH, PTPN1, PTPN11, PTPN14, PTPRE, PTPRJ, PTPRR, PURA, PYDC1, PYDC2, QRFP, RAB2A, RAC1, RAD51AP1, RAD51C, RAD54L2, RAF1, RAG2, RANBP3L, RARA, RARB, RASSF1, RB1, RB1CC1, RBBP7, RBBP9, RBM14, RBM39, RBP2, RBPJ, RCE1, RCOR1, RELA, RET, RETN, RETNLB, RGCC, RGMB, RGS4, RGS6, RHBDD1, RHO, RHOA, RIGI, RIPK1, RIPK2, RIPK3, RLIM, RLN2, RNASEH2B, RNF111, RNF152, RNF181, RNF31, ROCK2, RORA, RORC, RPL19, RPTOR, RRAD, RRAS2, RRM2, RRP15, RTN2, RUNX1, RXFP1, RXRA, RXRB, S100A6, S100A8, S100A9, S100P, S1PR3, S1PR4, SACK1A, SALL4, SAMSN1, SART1, SASH1, SAT1, SATB2, SCARA3, SCARA5, SCARB1, SCD, SCN1B, SCP2, SCUBE1, SDC2, SDC4, SELP, SERBP1, SERPINB3, SERPINB4, SERPINE1, SERPINH1, SERTAD2, SESN2, SETBP1, SETDB1, SFN, SFRP1, SFRP5, SFTPA1, SFTPC, SGK1, SGPP2, SH3KBP1, SHARPIN, SIAH1, SIAH2, SIGLEC11, SIN3A, SIRT4, SIRT6, SIX1, SKI, SKIL, SLC13A1, SLC15A4, SLC16A3, SLC25A1, SLC27A2, SLC2A1, SLC2A3, SLC47A1, SLC7A11, SLC7A2, SMAD2, SMAD3, SMAD4, SMAD7, SMARCA4, SMARCA5, SMARCB1, SMO, SMOC2, SMURF2, SMYD5, SNAI1, SNAI3, SNCA, SND1, SNTB1, SOCS2, SOD1, SOD3, SORL1, SOST, SOX13, SOX2, SOX7, SOX9, SP1, SP2, SP3, SPARC, SPDEF, SPHKAP, SPI1, SPNS2, SPOP, SPP1, SPRY2, SQSTM1, SRC, SREBF1, SREBF2, SRF, SRSF1, SSTR2, ST6GAL1, STARD3, STAT1, STAT3, STAT4, STAT5A, STAT5B, STAT6, STING1, STK11, STK25, STK40, STS, STX18, SUPT16H, SYK, TAB1, TAC1, TACSTD2, TAF4, TAF7L, TAFAZZIN, TBC1D1, TBL1XR1, TBX3, TBXAS1, TCF20, TCF3, TCF4, TCF7L1, TCF7L2, TEAD1, TERT, TET1, TET2, TET3, TFAM, TFAP2A, TFAP2C, TFE3, TFEB, TFPI2, TFRC, TGFB1, TGFB1I1, TGFB2, TGFB3, TGFBR1, TGFBR2, TGFBR3, TGIF2, THBS2, THBS4, THEM6, THPO, THRA, THRB, THY1, TIA1, TICAM1, TIMP3, TLR4, TLR7, TLR9, TMPRSS6, TMTC1, TNF, TNFAIP6, TNFRSF14, TNFSF13B, TNFSF14, TOR1AIP1, TP53, TP63, TP73, TRA2B, TRAF3IP2, TRAF3IP3, TREM1, TREX1, TRIB1, TRIB2, TRIB3, TRIM16, TRIM28, TRIM38, TRIM72, TRPS1, TSC1, TSC2, TSC22D1, TSPO, TTC17, TTC39B, TWIST1, TWIST2, TXNIP, TXNRD1, TYRO3, TYROBP, TYRP1, UBD, UBE2E3, UBE2O, UBE3A, UCHL1, UCN, UCN2, UCP1, UCP2, UGDH, UPF2, UROS, USF1, USF2, USP14, USP19, USP2, USP22, USP4, UTS2R, VDR, VEGFA, VHL, VLDLR, VPS36, VSIG4, WASF3, WDTC1, WNT1, WNT3A, WNT4, WNT5A, WRN, WT1, WWC1, WWTR1, XDH, XRCC5, YAP1, YOD1, YTHDC2, YTHDF1, YTHDF2, YY1, ZBTB1, ZBTB10, ZBTB16, ZBTB18, ZBTB20, ZC3H12A, ZC3HAV1, ZDHHC12, ZEB1, ZEB2, ZFHX3, ZFP91, ZFPM1, ZFYVE16, ZFYVE9, ZIC5, ZMPSTE24, ZNF202, ZNF217, ZNF24, ZNF281, ZNF32, ZNF385B, ZNF433, ZNF503, ZNF704, ZNF76

Column: 12964_2024_1587_MOESM12_ESM.xlsx-Dataset_S1-gene
Genes (1744): AACS, ABAT, ABCA1, ABCA9, ABCC5, ABHD12, ABHD15, ABI1, ABL1, ABLIM3, ABR, ACACA, ACAP2, ACER3, ACLY, ACO1, ACSL1, ACSL3, ACSS2, ACSS3, ACTA2, ACTB, ACTG1, ACTR2, ACTR3, ACVR1C, ACVR2A, ADAM10, ADAM12, ADAM19, ADAM22, ADAM9, ADAMTS18, ADAMTS5, ADAMTS6, ADAMTS9, ADAMTSL1, ADAMTSL3, ADARB1, ADCY5, ADD1, ADD3, ADGRB3, ADGRD1, ADGRG1, ADGRL2, ADGRL3, ADGRL4, ADHFE1, ADIG, ADIPOQ, ADIPOR2, ADIRF, ADORA1, AFAP1, AFF3, AFMID, AGAP3, AGPAT1, AGTR1, AHCYL1, AHCYL2, AHI1, AIG1, AK4, AK5, AKAP13, AKR1C3, AKT2, AKT3, ALAD, ALDH1A2, ALDH1A3, ALDH9A1, ALOX15, ALOX5AP, AMBRA1, AMMECR1, ANG, ANGPT2, ANGPTL2, ANGPTL5, ANKH, ANKRD11, ANKRD33B, ANKRD44, ANKRD6, ANO1, ANTXR1, ANTXR2, ANXA2, ANXA8, AOPEP, AOX1, AP1AR, AP1B1, AP1S2, AP1S3, APBB1IP, APBB2, APC, APCDD1, APOA1, APPL2, AQP1, AQP7, AR, ARF3, ARFGAP3, ARFGEF1, ARFGEF2, ARFGEF3, ARGLU1, ARHGAP10, ARHGAP12, ARHGAP15, ARHGAP18, ARHGAP20, ARHGAP22, ARHGAP24, ARHGAP26, ARHGAP27, ARHGAP28, ARHGAP29, ARHGAP35, ARHGAP42, ARHGAP5, ARHGAP6, ARHGEF10, ARHGEF12, ARHGEF18, ARHGEF3, ARHGEF6, ARHGEF7, ARHGEF9, ARID1A, ARL15, ARL5A, ARMH3, ARPC3, ARPP19, ARRB1, ART4, ASAP2, ASAP3, ASCL3, ASIC2, ASNS, ASPH, ASPN, ASS1, ASTN2, ATG4C, ATG7, ATL2, ATOH8, ATOSA, ATP10D, ATP1A1, ATP1B1, ATP2B1, ATP2B4, ATP6V0A1, ATP6V1C1, ATP6V1H, ATP8A1, ATP8A2, ATP9A, ATXN1, ATXN7L1, AUH, AXL, B3GALT5, B4GALT5, BABAM2, BACH2, BANK1, BASP1, BAZ1A, BBS7, BBS9, BCAR3, BCAS3, BCAT1, BCHE, BCR, BEND5, BGN, BICC1, BICD1, BLNK, BLVRA, BMAL1, BMP3, BMPR1A, BMPR1B, BNC1, BNC2, BNIP3, BRCC3, BTC, BTK, BTNL9, C1QB, C1QC, C1QTNF7, C21orf91, C3AR1, C5AR1, C8orf34, C9orf72, CA3, CAB39, CABCOCO1, CACNA1C, CACNA2D1, CACNB2, CADM2, CADPS2, CALCOCO1, CALCRL, CALD1, CALM1, CAMK1D, CAMK2D, CAMK2G, CAMKK2, CAMSAP2, CAP2, CAPN2, CAPN3, CARD9, CARMIL1, CASP6, CAT, CAV1, CAVIN1, CAVIN2, CCDC122, CCDC6, CCDC68, CCDC69, CCDC85A, CCDC88A, CCDC88C, CCL14, CCL21, CCM2L, CCNL1, CCNY, CD163, CD200R1L, CD247, CD2AP, CD300H, CD34, CD53, CD63, CD80, CD81, CD82, CD86, CD9, CDC40, CDC42BPB, CDC42EP4, CDH11, CDH13, CDH2, CDH20, CDH23, CDK14, CDK6, CDKL1, CDON, CELF2, CENPC, CEP170, CEP44, CEP68, CEP83, CERS4, CERT1, CFAP100, CFD, CFH, CFLAR, CFTR, CGNL1, CHD4, CHD7, CHD9, CHN2, CHODL, CHP2, CHPT1, CHST15, CHST7, CHST9, CHSY1, CHSY3, CIDEA, CIITA, CLCN5, CLEC14A, CLEC1A, CLEC3B, CLIC4, CLIC5, CLIP1, CLMN, CLMP, CLVS1, CMIP, CMTM8, CNNM2, COBLL1, COG3, COL12A1, COL14A1, COL1A1, COL1A2, COL25A1, COL3A1, COL4A5, COL5A2, COL6A1, COL6A6, COL8A1, COLEC12, COLGALT1, COLGALT2, COMMD6, COMT, COPG1, COQ8A, CORO1C, COX4I1, CPE, CPEB2, CPEB3, CPEB4, CPM, CPNE4, CPXM2, CREB3L2, CREB5, CRIM1, CRLF3, CRLS1, CRTC3, CRY2, CSAD, CSF1R, CSGALNACT1, CSMD2, CSNK1G3, CST3, CSTPP1, CTBP2, CTDSPL, CTNNA2, CTNNAL1, CTNNBIP1, CTPS2, CTSB, CTSC, CTSS, CTTNBP2NL, CXADR, CXCL16, CXCL2, CYB5B, CYBB, CYBRD1, CYFIP1, CYP1B1, CYP27A1, CYP4V2, CYRIA, CYRIB, CYSLTR2, CYSTM1, CYTH3, CYTH4, CYYR1, DAAM1, DAB2, DAPK1, DAPK2, DBI, DCAF6, DCK, DCLK1, DCLK2, DCN, DDAH1, DDB2, DDI2, DDIT4, DDIT4L, DDR2, DDX1, DDX6, DENND2A, DENND4A, DENND6B, DGAT2, DGKD, DGKI, DHRS9, DIP2B, DIP2C, DIPK1A, DISC1, DISP1, DKK2, DKK3, DLC1, DLG1, DLGAP1, DLGAP2, DMTN, DNAJC13, DNMT3A, DOCK11, DOCK2, DOCK8, DOCK9, DPP10, DPP4, DPP6, DPY19L3, DRAM2, DSE, DSTN, DTX2, DUS2, DUSP10, DUSP16, DUSP4, DYNC1I1, EBF1, EBF2, EBF3, ECM2, EDA, EDNRA, EDNRB, EEF1A1, EEF1B2, EEF1D, EEF2, EEIG1, EFEMP1, EFNA5, EFNB2, EFR3B, EGFR, EGLN1, EHBP1, EHD1, EHD2, EHD4, EIF1, EIF3M, ELF1, ELK3, ELMO1, ELOVL5, ELOVL6, ELOVL7, EMCN, EMILIN2, EML2, EMP2, ENG, ENPP6, ENTPD1, EPB41L4A, EPC1, EPHA4, EPHB1, EPHB4, EPS15, EPS8, EPSTI1, ERG, ESR1, ETS1, ETV6, EXOC6, EXT1, EYA1, F13A1, F3, FABP3, FABP4, FABP5, FADS3, FAM107A, FAM107B, FAM117B, FAM124A, FAM13C, FAM171A1, FAM174B, FAM20B, FAM20C, FAM222B, FAM78B, FAM91A1, FANCC, FAP, FAR2, FARP1, FASN, FAT1, FAT3, FBLIM1, FBN1, FBXL20, FBXO32, FBXO34, FBXO39, FCGR2B, FCGR3A, FCGRT, FCHO2, FCHSD2, FDFT1, FERMT2, FES, FGD4, FGD6, FGF1, FGF10, FGF12, FGF14, FGFR2, FGGY, FHAD1, FHL2, FHL5, FIGN, FILIP1L, FKBP11, FKBP15, FKBP5, FLI1, FLNB, FLRT2, FLT1, FLT4, FMNL1, FMNL2, FMNL3, FMO1, FN1, FNBP1, FNDC3B, FOCAD, FOLR3, FOSL2, FOXN2, FOXO1, FOXO3, FOXP1, FRMD4A, FRMD4B, FRMD5, FRMPD4, FRRS1L, FSTL5, FUT8, FXYD1, FZD3, FZD4, FZD6, GAB1, GABBR2, GABRB1, GADD45G, GALM, GALNT13, GALNT16, GALNT7, GALNTL6, GALR1, GAP43, GAPDH, GAPVD1, GAS6, GAS7, GASK1B, GATA4, GATA5, GATA6, GATAD2B, GBA1, GBE1, GBF1, GCA, GCNT1, GCNT3, GDE1, GDPD5, GFOD1, GFOD2, GGA2, GGH, GGTA1, GHR, GIT2, GJA1, GJC1, GK, GLCCI1, GLCE, GLDN, GLI2, GLI3, GLIPR1, GLIS3, GLUL, GNA12, GNA14, GNAI1, GNAI2, GNAQ, GNB1, GNB4, GNE, GNG10, GNG2, GNPDA2, GNS, GPAT4, GPC3, GPC6, GPCPD1, GPD2, GPHN, GPIHBP1, GPM6A, GPM6B, GPR137C, GPR176, GPR180, GPR39, GPR63, GPRC5B, GPRC5C, GRB2, GREB1L, GRIA3, GRIA4, GRID1, GRID2, GRIK4, GRK3, GRK5, GSDMD, GSK3B, GSN, GUCY1B1, GULP1, GXYLT2, HACD2, HACD4, HCK, HCLS1, HDAC9, HDGFL3, HECA, HEG1, HERC4, HHAT, HK1, HLCS, HLF, HLTF, HMGB1, HOMER1, HOMER2, HPCAL1, HPGD, HPS3, HRH1, HS2ST1, HS3ST5, HSD11B1, HSD17B12, HSD17B4, HSP90AA1, HSP90AB1, HSPA12A, HSPD1, HTT, ICA1, ICA1L, IDS, IFNAR2, IFNGR1, IFNGR2, IGF1, IGF1R, IGF2BP2, IGFBP5, IGFBP7, IKBKB, IKZF1, IKZF2, IL10RA, IL13RA1, IL15, IL17B, IL1RAP, IL33, IL34, IL6R, IL6ST, IL7, INPP5D, INTS6, IPO11, IQCE, IQGAP1, IQGAP2, IRAG1, IRAK2, IRF2, IRF5, IRF6, IRF8, ITCH, ITGA7, ITGB1, ITGB3, ITGB5, ITIH4, ITPK1, ITPKC, ITPRID2, ITSN2, IVNS1ABP, JADE1, JADE3, JAG1, JAK2, JAM3, JAZF1, JCAD, JMY, KANK1, KANK3, KATNAL1, KATNBL1, KAZN, KCNB1, KCNB2, KCNIP1, KCNIP4, KCNJ8, KCNK13, KCNK5, KCNN2, KCNN3, KCTD20, KCTD3, KCTD9, KDM2A, KDM2B, KDR, KDSR, KIAA1958, KIF21A, KIF3B, KIRREL3, KLF12, KLF2, KLF3, KLF7, KLHL13, KLHL23, KLHL3, KLHL4, KLHL5, KLHL7, KMO, KMT2E, KRT8, KSR1, KYNU, LACC1, LAMA2, LAMA3, LAMC1, LASP1, LCLAT1, LCORL, LCP1, LDB2, LDHA, LDHB, LDLRAD4, LGALS1, LGALS12, LGALS3, LGALS9, LGMN, LGR4, LHFPL2, LHFPL3, LHFPL6, LIMA1, LIMK2, LIMS1, LIMS2, LIPA, LIPC, LIPE, LMBR1, LMCD1, LMO4, LMOD1, LNX1, LONP2, LPAR1, LPIN1, LPIN2, LPL, LRCH1, LRFN5, LRIG1, LRMDA, LRP1, LRP1B, LRRC1, LRRC36, LRRC3B, LRRC7, LRRC71, LRRC8D, LRRFIP1, LRRK1, LRRTM3, LRRTM4, LSAMP, LTBP1, LTBP2, LUM, LURAP1L, LUZP1, LYN, LYPD6, MACF1, MAGI2, MALT1, MAMDC2, MAN1A1, MAOA, MAP1B, MAP2, MAP2K4, MAP3K1, MAP3K13, MAP3K20, MAP3K8, MAP4K3, MAPK10, MAPK14, MARCKS, MAT2B, MATN2, MBNL2, MBNL3, MBOAT1, MBOAT2, MCF2L, MCF2L2, MCTP1, MCTP2, MCU, MCUB, ME1, ME2, MECOM, MEF2A, MEF2C, MEIOB, MEIS1, MEOX2, MERTK, MFAP5, MFHAS1, MFSD6, MGLL, MGP, MGST1, MICU3, MID1, MINK1, MKX, MLLT3, MLXIP, MMD, MMP16, MMP2, MMP23B, MMRN1, MOB1B, MORF4L2, MOSPD2, MPC1, MPC2, MPDZ, MPP7, MPPED2, MPRIP, MRAS, MRM2, MROH1, MRTFB, MSI2, MSN, MSR1, MSRB3, MTHFD2L, MTM1, MTMR14, MTMR2, MTMR3, MTR, MTSS1, MTUS1, MTUS2, MVP, MX1, MYH9, MYO1B, MYO1D, MYO1E, MYO1F, MYO6, MYOCD, MYOM2, MYRIP, N4BP2L1, NABP1, NACA, NALCN, NAV1, NAV2, NCALD, NCAM1, NCAM2, NCEH1, NCK2, NCKAP1, NCKAP1L, NCOA2, NCOA7, NDFIP1, NDRG1, NDRG3, NEBL, NECTIN2, NECTIN3, NEDD4L, NEGR1, NEK1, NELL1, NEURL1B, NEXN, NFAT5, NFATC2, NFE2L2, NFIX, NGF, NHERF2, NHSL2, NHSL3, NID2, NIPAL2, NKAIN2, NKD1, NLGN1, NLRP3, NMNAT2, NOTCH1, NOTCH4, NOVA1, NOX4, NPAS3, NPEPPS, NPNT, NPR1, NPTN, NR2F1, NR2F2, NR3C1, NR6A1, NRCAM, NRG1, NRG4, NRP1, NRP2, NRXN1, NRXN3, NSD1, NSD2, NSUN3, NT5C2, NTF3, NTM, NTN1, NTN4, NTNG1, NTRK2, NUAK1, NUDT4, NXPH2, ODAD2, ODAD4, OGFRL1, OGN, OLFM2, OPCML, ORC4, OSBPL11, OSBPL1A, OSBPL6, OSBPL8, OSR1, OTUD7B, OTULINL, OXCT1, OXR1, P2RX3, P2RX7, P2RY12, P2RY14, P3H2, P4HA1, P4HA2, PABPC1, PABPN1, PACSIN2, PAG1, PAK1, PAK2, PAK3, PAK4, PALM, PANK3, PAPLN, PAPSS2, PARD3, PARD6B, PARD6G, PARP12, PARP14, PARP8, PARVA, PAX8, PAXBP1, PBX1, PCDH11X, PCDH17, PCDH9, PCNX1, PCOLCE, PCSK5, PCSK6, PDCD4, PDE10A, PDE1A, PDE2A, PDE3B, PDE4B, PDE4D, PDE5A, PDE6C, PDE7A, PDGFC, PDGFRA, PDK3, PDK4, PDLIM7, PDZRN3, PDZRN4, PEAR1, PEBP1, PEBP4, PECAM1, PELI1, PEPD, PEX11A, PFKFB3, PGAP1, PGAP2, PGM2L1, PGM5, PHACTR1, PHF11, PHF20, PHF20L1, PHKA1, PHTF2, PHYH, PIAS1, PICALM, PID1, PIK3CB, PIK3CD, PIK3R1, PIK3R5, PIKFYVE, PIP4K2A, PIP5K1B, PIP5K1C, PITPNC1, PITPNM2, PKHD1L1, PKIG, PKN1, PKNOX2, PKP4, PLA2G4A, PLA2G7, PLAAT3, PLAC8, PLAT, PLCB1, PLCB4, PLCE1, PLCL1, PLCL2, PLD1, PLD5, PLEK, PLEKHA7, PLEKHG4B, PLEKHO1, PLIN1, PLLP, PLOD2, PLPP1, PLPP2, PLPP3, PLS1, PLS3, PLXDC2, PLXNA2, PLXNA4, PML, PMP22, PNISR, PNPLA2, PNPO, PON3, POSTN, POU2F2, PPARD, PPARG, PPM1L, PPP1R13B, PPP2R2B, PPP2R5A, PRCP, PRELP, PREX2, PRG4, PRICKLE1, PRIM2, PRIMA1, PRKAA2, PRKACB, PRKAR2B, PRKCA, PRKCD, PRKCE, PRKCG, PRKCZ, PRKD2, PRKD3, PRKN, PROX1, PRPF18, PRR16, PRR5, PRRX1, PSD3, PSEN1, PTBP3, PTGER3, PTGIS, PTGR1, PTH1R, PTK2B, PTMA, PTPN13, PTPRB, PTPRC, PTPRD, PTPRE, PTPRK, PTPRR, PUM2, PUM3, PWWP2A, PWWP3B, PYGL, QKI, QTMAN, RAB10, RAB11A, RAB12, RAB1A, RAB20, RAB31, RABGAP1L, RACK1, RAD51B, RAI14, RALA, RALB, RALGAPA1, RALGDS, RALGPS2, RAP1A, RAP1B, RAPGEF1, RAPGEF2, RAPGEF3, RAPGEF5, RASA1, RASA2, RASA3, RASAL2, RASGRF2, RASGRP3, RASSF2, RASSF3, RASSF4, RASSF6, RASSF8, RB1, RB1CC1, RBFOX1, RBFOX2, RBM47, RBMS2, RBPJ, RBPMS, RCAN2, RCAN3, RCSD1, RECK, REEP1, REEP3, REEP5, RELL1, RELN, REPS2, RERG, RESF1, RETREG1, REV3L, REXO2, RFLNA, RFTN1, RFTN2, RFX2, RGCC, RGMB, RGS19, RGS3, RGS5, RGS7, RGS7BP, RHOA, RHOH, RHOJ, RHOQ, RHOU, RIC8B, RIMBP2, RIMKLB, RIN2, RIN3, RIPOR1, RIPOR3, RNF144A, RNF152, RNF19A, RNF38, RNF43, RNLS, RNPC3, ROCK1, ROR1, RORA, RORC, RPGRIP1L, RPL15, RPL17-C18orf32, RPL24, RPL27, RPL27A, RPL3, RPL31, RPL35A, RPL37A, RPL4, RPL5, RPL7A, RPL8, RPL9, RPLP1, RPS12, RPS13, RPS15, RPS18, RPS20, RPS21, RPS24, RPS27, RPS3, RPS5, RPS6, RPS6KA5, RPS8, RPS9, RSPO1, RTN1, RTN3, RTN4, RUNDC3B, RUNX1, RUNX1T1, RUSC2, RYR2, S1PR1, SAMD4A, SAMHD1, SAMM50, SAMSN1, SAT1, SCARA5, SCARB1, SCARB2, SCD, SCD5, SCMH1, SCN3A, SCN3B, SDC2, SDCBP, SEC24D, SECISBP2L, SEL1L3, SEMA3A, SEMA3C, SEMA3D, SEMA3E, SEMA6A, SEMA6D, SEPTIN11, SEPTIN4, SERF2, SERINC5, SERPING1, SESN1, SESN3, SESTD1, SETBP1, SETD5, SFMBT1, SFRP1, SGCD, SGCG, SGIP1, SGK3, SGMS1, SH2D3C, SH3BGRL2, SH3D19, SH3PXD2A, SH3PXD2B, SH3RF1, SHB, SHC1, SHC3, SHROOM4, SHTN1, SIK2, SINHCAF, SKA3, SKAP1, SKAP2, SLC11A1, SLC12A2, SLC16A1, SLC16A12, SLC16A7, SLC18A1, SLC1A3, SLC1A5, SLC20A1, SLC22A15, SLC22A23, SLC22A4, SLC24A1, SLC24A3, SLC25A1, SLC25A13, SLC25A21, SLC25A36, SLC2A13, SLC35A5, SLC35F3, SLC36A4, SLC38A1, SLC38A2, SLC38A9, SLC40A1, SLC43A2, SLC44A1, SLC44A2, SLC49A3, SLC60A1, SLC66A1, SLC7A2, SLC7A6, SLC7A7, SLC8A1, SLC9A1, SLC9B1, SLCO3A1, SMAD1, SMAD6, SMAP2, SMARCA4, SMARCD3, SMC6, SMCHD1, SMG1, SMTN, SMTNL2, SMURF1, SMYD2, SNAP23, SNCAIP, SND1, SNRK, SNRNP70, SNTB1, SNX10, SNX2, SNX24, SNX30, SNX6, SNX9, SOAT1, SOBP, SOCS5, SORBS1, SORBS2, SORCS1, SORL1, SOX13, SOX5, SOX6, SPARC, SPARCL1, SPATA17, SPI1, SPOCK2, SPOCK3, SPON1, SPPL3, SPRED1, SPRED2, SPRY1, SPSB1, SPTBN1, SRGN, SRPK2, SRPX, SRRM2, SSBP2, SSBP3, SSH2, SSPN, ST3GAL1, ST6GAL1, ST6GALNAC2, ST7, ST8SIA1, STAB1, STAC2, STAP1, STARD8, STK17B, STK24, STK26, STK32B, STK38, STK38L, STK39, STK4, STON2, STRADB, STT3B, STUM, STX6, STXBP1, STXBP6, SULF1, SUN1, SUSD6, SV2C, SVIL, SYK, SYN2, SYNE2, SYNE3, SYNPO2, SYNPR, SYPL1, SYTL2, SYTL5, TACC1, TACC2, TADA2B, TAGLN, TALDO1, TANC1, TANK, TAOK3, TASOR, TASP1, TBC1D1, TBC1D8, TBC1D9, TBL1XR1, TBX2, TBX20, TBX5, TBXAS1, TCAIM, TCF12, TCF4, TCF7L2, TCN2, TEAD1, TEAD4, TEC, TECR, TEK, TENM2, TENM3, TENT2, TENT5A, TES, TESC, TESK2, TET2, TFDP2, TFEC, TFPI, TFRC, TGFB1, TGFB2, TGFBR2, TGFBR3, THRB, THRSP, THSD4, TIA1, TIAM1, TIE1, TIMP3, TIPE3, TKT, TLE1, TLE4, TLN2, TLR2, TLR6, TM4SF1, TM6SF1, TMCC1, TMEFF2, TMEM108, TMEM131, TMEM132D, TMEM135, TMEM150C, TMEM156, TMEM161B, TMEM164, TMEM178B, TMEM182, TMEM44, TMEM51, TMEM87B, TMEM98, TMOD1, TMOD2, TMOD3, TMSB4X, TMTC2, TNFAIP8, TNFRSF11A, TNFRSF1B, TNFRSF21, TNFSF10, TNIK, TNRC6A, TNXB, TOX, TP53INP1, TPD52, TPM1, TPM2, TPST1, TPT1, TRABD2B, TRAF3, TRAK1, TRARG1, TRIM2, TRIM24, TRPC1, TRPS1, TSHR, TSNAX, TSPAN11, TSPAN13, TSPAN18, TSPAN5, TSPAN9, TTC12, TTC13, TTC7A, TTC7B, TTC9, TTLL7, TTN, TUFT1, TUT7, UACA, UBA2, UBAC2, UBASH3B, UBE2E3, UBL3, UBTD1, UNC13B, UNC5B, UNC93A, UNKL, UPK1B, USP25, USP54, UVRAG, VAPB, VAV1, VAV3, VCL, VCPIP1, VEGFA, VEGFC, VGLL3, VGLL4, VIPR2, VKORC1L1, VLDLR, VRK2, VSIG4, VSTM4, VTCN1, VWF, WAS, WASF1, WASF2, WASF3, WBP1L, WDR11, WDR17, WDR7, WDR86, WIPF1, WLS, WNT10B, WNT16, WNT5A, WNT9A, WSB1, WT1, WWC1, WWC3, WWP1, WWTR1, XPC, XPO7, XXYLT1, XYLT1, YBX3, YES1, YWHAZ, ZBTB10, ZBTB16, ZBTB20, ZBTB7C, ZC2HC1A, ZC3H12C, ZC3HAV1, ZCCHC2, ZCCHC24, ZDHHC14, ZDHHC17, ZDHHC2, ZEB1, ZEB2, ZFP28, ZFP36L1, ZFYVE9, ZMAT4, ZMYND8, ZNF146, ZNF366, ZNF521, ZNF536, ZNF655, ZNF710, ZNF740, ZNRF2, ZRANB3, ZSWIM6, ZYG11B
